Paper: PMC8969093
Gene lists read by software from the paper's tables and supplementary files (Rummagene). Names were converted to human gene symbols, whatever the organism studied; row order is not kept.

Column: v1.xml-Table_1-dsRNA_sensors
Genes (6): OAS2 EIF2AK2 OAS3 IFIH1 NLRP1 TLR3
